Paper: PMC10339624
Gene lists read by software from the paper's tables and supplementary files (Rummagene). Names were converted to human gene symbols, whatever the organism studied; row order is not kept.

Column: 13148_2023_Article_1528.pdf-2-Gene_ID; 13148_2023_1528_MOESM1_ESM.pdf-4-Gene_Illumina
Caption: Figure **1**  Additional file 1. Supplementary Table 1. Relationship between the number of false discoveries, selection probability threshold, and the number of CpGs considered stably predictive of GA; Supplementary Table 2. Prediction performance of epigenetic GA clocks developed from stably selected CpGs, in addition to a clock developed using a standard framework with LASSO; Supplementary Table 3. Output from a GAM regression of GA on 15 stably selected CpGs; Supplementary Table 4. Regulatory region localization of CpGs stably predictive of GA; Supplementary Table 5. Overlap between stability selection results and results from a cell-type specific analysis of the association between DNA methylation and GA
Genes (15): SETBP1 H3C6 LZTFL1 ARHGAP45 NCOR2 GRK2 ESRRG YPEL3 FOSB CDC42EP1 EFR3B FAM81A GCSAM IGF2BP1 SPINK2
